Gene lists read by software from the paper's tables and supplementary files (Rummagene). Names were converted to human gene symbols, whatever the organism studied; row order is not kept.

Genes (152): NAT10, ACTR5, KDM3B, MCRS1, PRMT1, SUV39H2, ELP3, PRMT6, KDM5B, CDYL, INO80, DNMT3A, KDM4D, KDM4A, SETD5, MBD3, SMYD3, KMT2D, TET2, MECP2, ARID1B, MTA2, ING1, SETD3, SMYD4, SMARCA5, EP300, JMJD6, ING4, SETMAR, CHD4, HDAC2, KAT5, KDM3A, HDAC4, KMT2A, TET1, HIF1AN, SETD2, SIRT3, SETD9, MTA3, NANOG, SIRT5, INO80D, CHD3, KDM7A, TFPT, SIRT1, KDM6A, HSPBAP1, KMT2C, HDAC3, MTA1, KDM6B, NCOA1, SIRT6, HDAC6, PRMT9, SIRT7, SETDB2, JMJD8, UCHL5, SMARCD2, YY1, KAT2B, POU5F1, HDAC8, JMJD1C, RING1, MBD2, INO80C, RBBP7, SMARCD1, KMT2B, SETDB1, RBBP4, JMJD4, SETD4, ASH1L, SUV39H1, KDM5C, PHF2, KAT6A, ARID1A, NCOA3, PRMT7, SMARCC2, CREBBP, FBXO10, SIRT2, HDAC11, SMARCC1, SETD6, HDAC5, DNMT3B, SOX2, KDM8, GTF3C4, CARM1, TAF1, HDAC1, KDM2A, KMT2E, HDAC7, RUVBL1, MBD1, INO80E, EZH1, SMARCD3, SETD1A, KAT8, TET3, KAT6B, PRMT5, NSD1, PHF8, SETD1B, HAT1, ING2, NFRKB, KAT2A, EHMT2, DNMT1, HINFP, SETD7, PRMT3, ACTL6A, KDM4B, SMARCA4, RUVBL2, ACTR8, KAT7, SMYD5, MBD4, CHRAC1, SMARCA1, ING3, PRMT2, KDM2B, ING5, KDM1A, SMYD2, EZH2, EHMT1, PRDM2, KDM5A, KDM4C, HDAC9, DOT1L, JARID2, KDM1B
Column: 41467_2024_47217_MOESM4_ESM.xlsx-DM14_hES_vs_Myo-Supplementary_Data_1_List_of_all_chromatin_modifiers_with_corresponding_expression_levels_for_Volcano_plot_analysis; 41467_2024_47217_MOESM4_ESM.xlsx-DM14_hES_vs_DM14_teratoma_cell-Supplementary_Data_1_List_of_all_chromatin_modifiers_with_corresponding_expression_levels_for_Volcano_plot_analysis

Paper: PMC11021500
